Paper: PMC9890713
Source: Rummagene, which extracts columns of genes from supplementary tables. Genes are given as human symbols even where the study used another organism, and not in the table's order.

Column: 13287_2023_3239_MOESM18_ESM.xlsx-Sheet1-Coefficient; 13287_2023_3239_MOESM17_ESM.xlsx-Sheet1-Gene
Caption: TS score (PCA2 minus PCA1) using the TS-related genes (Fig. 4A and Additional file **18**)  Additional file 18: Table S7. PCA analysis and PCA coefficient of TS-related genes to calculate TS score
Genes (59): ABCC9, ACAT1, ADAMTS16, ANXA5, CCDC80, CD109, COL14A1, COL1A2, CYP26B1, CYP4F12, CYRIA, DCBLD2, DEGS1, DENND2D, DSC2, DUSP14, ECHDC2, EHBP1, ETV5, FAM43A, FBN1, FBP1, GAS7, GPR37, HYCC1, IGF2R, IL9R, IMPDH1, JAM3, KCNE4, LAMA2, LRRC32, MYO5A, MZF1, NUDT11, OSBPL6, P4HA3, PCDH18, PCOLCE2, PDGFRA, PDGFRB, PLOD1, POLR3D, PRDX6, PRKG1, PTGER3, PTPRR, SGTB, SLC1A6, SMAD6, SRPRB, ST3GAL6, THBS4, TIA1, TMC7, UCHL1, ZNF224, ZNF432, ZNF600

Column: 13287_2023_3239_MOESM14_ESM.xlsx-makers_of_clusters-Gene
Caption: cells, and endothelial cells (Fig. 1C and Additional file 1: Figure S1C, Additional file **14**)  Additional file 14: Table S3. Biomarkers of different cell types, clusters, and states
Genes (895): A2M, ABI3, ABL2, ACAA2, ACKR1, ACP1, ACSL5, ACTA2, ACTG2, ACTN1, ACVRL1, ADAM12, ADAM15, ADAMTS1, ADAMTS4, ADAMTS9, ADCY4, ADGRF1, ADGRL4, ADIRF, ADM, AEBP1, AGPAT2, AGR2, AHNAK, AKR1B1, AKR1C1, AKR1C2, AKR1C3, ALDOA, AMIGO2, ANGPT2, ANGPTL2, ANKRD28, ANP32B, ANTXR1, ANXA1, ANXA10, ANXA2, ANXA5, ANXA6, AP1S2, APLNR, APOBEC3B, APP, AQP3, ARF6, ARHGAP15, ARHGAP29, ARHGDIB, ARID5A, ARL4A, ARL6IP1, ARL6IP6, ARRDC3, ASF1B, ASPN, ATF3, ATP1B3, ATP5IF1, ATP5MC3, ATP5PF, AXL, B4GALT1, BAG1, BASP1, BCAM, BGN, BHLHE40, BICC1, BICDL2, BIRC3, BIRC5, BMP2, BMPR2, BST2, BTBD16, BTG2, C11orf96, C12orf75, C19orf33, C1QTNF1, C1R, C1S, C1orf122, C1orf54, C2CD4B, C3, CACYBP, CALCRL, CALD1, CALM2, CALU, CAP1, CAPG, CAPS, CAPZB, CARD16, CAV1, CAV2, CAVIN1, CAVIN3, CBX6, CCDC102B, CCDC3, CCDC80, CCDC85B, CCL11, CCL14, CCL2, CCN1, CCN2, CCNB2, CCND1, CD164, CD200, CD248, CD320, CD34, CD44, CD55, CD59, CD74, CD81, CD9, CD93, CD99, CDC20, CDCA8, CDH11, CDH5, CDH6, CDK1, CDKN1A, CDKN2A, CDKN3, CEBPB, CENPA, CENPF, CENPW, CFD, CFH, CFLAR, CHI3L1, CHMP2B, CHMP4B, CHN1, CIRBP, CITED2, CITED4, CKLF, CKS2, CLDN3, CLDN4, CLDN5, CLDN7, CLEC11A, CLEC14A, CLEC2B, CLIC3, CLU, CMIP, CNN1, CNN2, CNN3, COL10A1, COL11A1, COL12A1, COL15A1, COL18A1, COL1A1, COL1A2, COL3A1, COL4A1, COL4A2, COL5A1, COL5A2, COL6A1, COL6A2, COL6A3, COL8A1, COX4I2, COX6A1, COX6B1, COX7A1, COX7A2, COXFA4L2, CP, CPE, CRCT1, CREB3L1, CREM, CRIP2, CRISPLD2, CRYAB, CSRP1, CSRP2, CST3, CST6, CSTB, CTHRC1, CTNNB1, CTSB, CTSH, CTSK, CXADR, CXCL12, CXCL14, CXCL2, CXCL8, CYB5A, CYB5R3, CYBA, CYCS, CYGB, CYP1B1, CYP24A1, CYRIB, CYSTM1, CYYR1, DBI, DCN, DDAH2, DEK, DERL3, DHRS3, DIO2, DIPK2B, DKK1, DKK3, DLC1, DMKN, DNAJA1, DPT, DPYSL2, DSTN, DTYMK, DUSP2, DUSP23, DUSP6, EBF1, ECE1, ECM1, ECSCR, EDN1, EDNRA, EEF2, EFHD1, EGFL6, EGFL7, EGR1, EHD2, EIF1AX, EIF4G2, ELF3, ELK3, ELN, EMCN, EMILIN1, EMP1, EMP3, ENG, ENPEP, ENTPD1, EPAS1, EPCAM, EPHA2, EPS8, ERG, ERH, ERRFI1, ESAM, ETS1, ETS2, EZR, F2R, FABP4, FABP5, FAM13C, FAM162B, FAM167B, FAM3B, FAM43A, FAP, FBLN1, FBLN2, FBN1, FDFT1, FGF7, FGFR1, FHL2, FIBIN, FILIP1L, FKBP10, FKBP1A, FLNA, FLT1, FMOD, FN1, FOSB, FOSL1, FOXP1, FOXQ1, FOXS1, FRZB, FSCN1, FSTL1, FTH1, FXYD3, FXYD5, GABARAP, GADD45A, GADD45B, GALNT1, GAPDH, GAS6, GASK1B, GATA3, GBP2, GDF15, GDPD3, GEM, GGCT, GGT5, GIMAP4, GIMAP7, GJA1, GJA4, GJB2, GJC1, GLT8D2, GMFG, GNAI2, GNG11, GNG5, GPM6B, GPNMB, GPRC5A, GPX1, GPX2, GPX3, GREM1, GSN, GSTM3, GSTP1, GUCA2A, GUCY1A1, GUCY1A2, GUCY1B1, GYPC, H1-2, H2AJ, H2AZ1, H2AZ2, H2BC12, H3-3A, H4C3, HBEGF, HCFC1R1, HEBP2, HEG1, HEXIM1, HEYL, HIGD1B, HLA-A, HLA-B, HLA-DMA, HLA-DPA1, HLA-DPB1, HLA-DQA1, HLA-DQB1, HLA-DRA, HLA-DRB1, HLA-E, HMGA1, HMGB1, HMGB2, HMGB3, HMGN1, HMOX1, HNRNPF, HOPX, HPGD, HSP90AA1, HSPA1A, HSPA1B, HSPB1, HSPB8, HSPD1, HSPE1, HSPG2, HTRA1, HTRA3, HYAL2, ICAM1, ICAM2, ID1, ID2, ID4, IDH1, IDI1, IER3, IFI16, IFI27, IFI44L, IFITM1, IFITM2, IFITM3, IGF2, IGFBP2, IGFBP3, IGFBP4, IGFBP5, IGFBP6, IGFBP7, IL32, IL33, IL3RA, IL6ST, ILK, INHBA, INSR, IRAG1, ISLR, ITGA1, ITGA11, ITGA5, ITGA6, ITGB1, ITM2A, ITM2B, ITM2C, JAG1, JPT1, JUNB, KCNE4, KCNJ8, KDELR2, KDM6B, KIAA0040, KIF23, KLF2, KLF4, KLF5, KPNA2, KRT13, KRT14, KRT17, KRT18, KRT19, KRT20, KRT7, KRT8, KTN1, LAMA4, LAMB3, LAMC1, LAMC2, LBH, LCN2, LDB2, LGALS1, LGALS3, LGALS3BP, LHFPL6, LMO2, LOX, LOXL1, LOXL2, LPAR6, LPP, LRP1, LSM3, LSR, LTBP4, LUM, LURAP1L, LY6D, LY6E, LY96, LYPD3, MAD2L1, MAF, MAGEA3, MAL, MAL2, MALL, MAP1B, MAP3K20, MAP3K7CL, MARCKS, MCAM, MCTP1, MDK, MEAF6, MEF2C, MEST, MFAP2, MFAP4, MFGE8, MGP, MGST1, MGST3, MMP11, MMP14, MMP2, MMP23B, MMP7, MMRN2, MPZL2, MRC2, MSN, MT-CO2, MT1E, MT1X, MT2A, MXRA5, MXRA8, MYADM, MYCL, MYCT1, MYH11, MYL12B, MYL9, MYLIP, MYLK, MYO1B, MZT2A, MZT2B, NBEAL1, NBL1, NCOA7, NDRG1, NDUFS5, NFIC, NFKBIA, NHERF2, NID1, NNMT, NOTCH3, NPDC1, NQO1, NR2F2, NR4A1, NR4A2, NREP, NTM, NUAK1, NUCKS1, NUDT4, NUPR1, NUSAP1, OAT, OAZ2, OCIAD2, OLFML2A, OLFML2B, OLFML3, ORMDL2, OVOL1, P4HA2, PABPC1, PALLD, PALMD, PAM, PARVA, PARVB, PAWR, PCDH17, PCLAF, PCNA, PCOLCE, PCSK7, PDGFA, PDGFRA, PDGFRB, PDLIM1, PDLIM2, PDLIM3, PDLIM4, PDLIM7, PDPN, PDXK, PEBP1, PERP, PFN2, PGF, PGRMC2, PHACTR4, PHGDH, PHLDA1, PHLDA2, PIM1, PKIG, PLAAT3, PLAAT4, PLAC9, PLAT, PLAU, PLAUR, PLN, PLOD2, PLP2, PLPP2, PLPP3, PLPP4, PLTP, PLVAP, PLXDC1, PMAIP1, PMP22, PNP, PNRC1, PODN, PODXL, POLR2F, PON2, POSTN, PPARG, PPIC, PPP1R14A, PRC1, PRCP, PRDM1, PRDX2, PRDX4, PRDX6, PRELP, PRNP, PRRX1, PRSS22, PRSS23, PSCA, PSMB5, PTEN, PTGDS, PTGES, PTGIR, PTGS2, PTK2, PTK7, PTMS, PTP4A3, PTPRB, PTPRE, PTTG1, PYCARD, QPCT, RAB11A, RAB13, RAB25, RAB31, RACK1, RALBP1, RAMP2, RAMP3, RAN, RAP2B, RARRES2, RASA4, RASD1, RASIP1, RBM8A, RBP1, RCAN1, RCAN2, RCN1, RCN3, REL, RGCC, RGS16, RGS3, RGS5, RHOC, RHOD, RHOF, RHOJ, RIN2, RNASE1, RND1, RND3, RPA3, RPL14, RPL17, RPL26, RPL27A, RPL28, RPL29, RPL32, RPL34, RPL36, RPL36A, RPS12, RPS14, RPS15, RPS21, RPS23, RPS24, RPS27L, RPS28, RPS4Y1, RPSA, RPSA2, RRBP1, RRM2, RSU1, RTN3, S100A10, S100A11, S100A14, S100A16, S100A2, S100A4, S100A6, S100P, SAT1, SCCPDH, SDC2, SDC4, SDCBP, SEC61G, SELE, SELENOM, SELP, SERINC2, SERPINB5, SERPINE1, SERPINE2, SERPINF1, SERPING1, SERPINH1, SERPINI1, SFN, SFRP2, SFRP4, SGIP1, SGK1, SH3BGRL, SH3BGRL3, SH3YL1, SHH, SIK1, SIVA1, SKIL, SLBP, SLC14A1, SLC16A3, SLC44A1, SLCO2A1, SLPI, SMC4, SMIM22, SMOC2, SMS, SNAI2, SNCG, SNRPB, SNRPE, SNRPF, SNRPG, SNTB2, SOCS3, SOD2, SOD3, SOX17, SOX18, SOX4, SPARC, SPARCL1, SPC25, SPHK1, SPINK1, SPINT1, SPINT2, SPOCD1, SPON2, SPRY1, SPTBN1, SPTSSB, SQSTM1, SRCAP, SRGN, STC1, STING1, STMN1, STOM, SULF1, SVIP, SYNPO, SYT8, TAC3, TACSTD2, TAGLN, TAX1BP3, TCEA3, TCF4, TDO2, TES, TFPI, TGFB1I1, TGFBI, TGFBR2, THBD, THBS1, THBS2, THY1, TIE1, TIMP1, TIMP2, TIMP3, TINAGL1, TIPARP, TK1, TM4SF1, TM4SF18, TMBIM6, TMED2, TMEM106C, TMEM119, TMEM147, TMEM176A, TMEM176B, TMEM204, TMEM45A, TMEM45B, TMEM47, TMEM88, TMPRSS4, TNFAIP2, TNFAIP3, TNFAIP6, TNFRSF12A, TNFRSF21, TNFSF10, TOB1, TOP2A, TPD52, TPI1, TPM1, TPM2, TPM3, TPM4, TPPP3, TPT1, TPX2, TRAF4, TRAM1, TRIM31, TSC22D1, TSC22D3, TSHZ2, TSPAN1, TSPAN13, TSPAN4, TSPAN7, TSTD1, TUBA1A, TUBA1B, TUBA1C, TUBB, TUBB4B, TXNIP, TYMP, TYMS, UACA, UBE2C, UBE2S, UBE2T, UBL3, UCP2, UPK1A, UPK1B, UPK2, UPK3A, UPK3B, VAMP5, VAMP8, VCAM1, VCAN, VGLL1, VIM, VSIG2, VWA1, VWF, WARS1, WFDC1, WFDC2, WNT2, WNT5A, WWTR1, ZDHHC12, ZEB2, ZFP36, ZFP36L1, ZNF385D

Column: 13287_2023_3239_MOESM14_ESM.xlsx-marker_of_cell_types-Gene
Caption: cells, and endothelial cells (Fig. 1C and Additional file 1: Figure S1C, Additional file **14**)  Additional file 14: Table S3. Biomarkers of different cell types, clusters, and states
Genes (778): A2M, ABI3, ABL2, ACAA2, ACKR1, ACP1, ACSL5, ACTA2, ACTG2, ACTN1, ACVRL1, ADAM12, ADAM15, ADAMTS1, ADAMTS4, ADAMTS9, ADCY4, ADGRL4, ADIRF, ADM, AEBP1, AGPAT2, AKR1B1, AKR1C3, ALDOA, AMIGO2, ANGPT2, ANGPTL2, ANKRD28, ANP32B, ANTXR1, ANXA2, ANXA5, ANXA6, AP1S2, APLNR, APOBEC3B, APP, AQP3, ARF6, ARHGAP15, ARHGAP29, ARHGDIB, ARID5A, ARL4A, ARL6IP1, ARL6IP6, ARRDC3, ASPN, ATF3, ATP1B3, ATP5IF1, ATP5MC3, ATP5PF, AXL, B4GALT1, BAG1, BASP1, BCAM, BGN, BHLHE40, BICC1, BICDL2, BMPR2, BST2, BTG2, C11orf96, C12orf75, C19orf33, C1QTNF1, C1R, C1S, C1orf122, C1orf54, C2CD4B, C3, CACYBP, CALCRL, CALD1, CALM2, CAP1, CAPG, CAPS, CAPZB, CARD16, CAV1, CAV2, CAVIN1, CAVIN3, CCDC102B, CCDC3, CCDC80, CCDC85B, CCL11, CCL14, CCL15, CCL2, CCN1, CCN2, CCND1, CD164, CD200, CD248, CD320, CD34, CD44, CD55, CD59, CD74, CD81, CD9, CD93, CD99, CDH11, CDH5, CDH6, CDKN2A, CEBPB, CFD, CFH, CFLAR, CHI3L1, CHMP2B, CHMP4B, CHN1, CIRBP, CITED2, CITED4, CKLF, CKS2, CLDN3, CLDN4, CLDN5, CLDN7, CLEC11A, CLEC14A, CLEC2B, CLIC3, CLU, CMIP, CNN1, CNN2, COL10A1, COL11A1, COL12A1, COL15A1, COL18A1, COL1A1, COL1A2, COL3A1, COL4A1, COL4A2, COL5A1, COL5A2, COL6A1, COL6A2, COL6A3, COL8A1, COX4I2, COX6A1, COX6B1, COX7A1, COX7A2, COXFA4L2, CPE, CRCT1, CREB3L1, CREM, CRIP2, CRISPLD2, CRYAB, CSRP1, CSRP2, CST3, CST6, CSTB, CTHRC1, CTNNB1, CTSB, CTSH, CTSK, CXADR, CXCL12, CXCL14, CXCL2, CYB5A, CYB5R3, CYBA, CYCS, CYGB, CYP1B1, CYRIB, CYYR1, DBI, DCN, DDAH2, DEK, DERL3, DIO2, DIPK2B, DKK1, DKK3, DLC1, DMKN, DNAJA1, DPT, DPYSL2, DSTN, DUSP23, DUSP6, EBF1, ECE1, ECM1, ECSCR, EDN1, EDNRA, EEF2, EFHD1, EGFL6, EGFL7, EGR1, EHD2, EIF1AX, EIF4G2, ELF3, ELK3, ELN, EMCN, EMILIN1, EMP1, EMP3, ENG, ENPEP, ENTPD1, EPAS1, EPCAM, EPS8, ERG, ERH, ESAM, ETS1, ETS2, F2R, FAM13C, FAM162B, FAM167B, FAM43A, FAP, FBLN1, FBLN2, FBN1, FDFT1, FGF7, FGFR1, FHL2, FIBIN, FILIP1L, FKBP10, FKBP1A, FLNA, FLT1, FMOD, FN1, FOXP1, FOXS1, FRZB, FSCN1, FSTL1, FTH1, FXYD3, FXYD5, GABARAP, GALNT1, GAPDH, GAS6, GASK1B, GATA3, GBP2, GDPD3, GEM, GGCT, GGT5, GIMAP4, GIMAP7, GJA1, GJA4, GJB2, GJC1, GLT8D2, GMFG, GNAI2, GNG11, GNG5, GPM6B, GPNMB, GPRC5A, GPX1, GPX3, GREM1, GSN, GSTM3, GUCA2A, GUCY1A1, GUCY1A2, GUCY1B1, GYPC, H1-2, H2AJ, H2AZ2, H2BC12, H3-3A, H4C3, HEBP2, HEG1, HEXIM1, HEYL, HIGD1B, HLA-A, HLA-B, HLA-DMA, HLA-DPA1, HLA-DPB1, HLA-DQA1, HLA-DQB1, HLA-DRA, HLA-DRB1, HLA-E, HMGA1, HMGB2, HMGB3, HMGN1, HMOX1, HNRNPF, HOPX, HPGD, HSP90AA1, HSPA1A, HSPA1B, HSPB1, HSPB8, HSPD1, HSPE1, HSPG2, HTRA1, HTRA3, HYAL2, ICAM1, ICAM2, ID1, ID2, ID4, IDH1, IDI1, IER3, IFI16, IFI27, IFITM1, IFITM2, IFITM3, IGF2, IGFBP2, IGFBP3, IGFBP4, IGFBP5, IGFBP6, IGFBP7, IL32, IL33, IL3RA, IL6ST, ILK, INHBA, INSR, IRAG1, ISLR, ITGA1, ITGA11, ITGA5, ITGA6, ITM2A, ITM2B, ITM2C, JAG1, JPT1, JUNB, KCNE4, KCNJ8, KDELR2, KIAA0040, KLF2, KLF4, KLF5, KRT14, KRT17, KRT18, KRT19, KRT20, KRT7, KRT8, KTN1, LAMA4, LAMC1, LBH, LDB2, LGALS1, LGALS3, LGALS3BP, LHFPL6, LMO2, LOX, LOXL1, LOXL2, LPAR6, LPCAT1, LPP, LRP1, LSM3, LSR, LTBP4, LUM, LURAP1L, LY6E, LY96, LYPD3, MAF, MAGEA3, MAL, MAL2, MAP1B, MAP3K20, MAP3K7CL, MARCKS, MCAM, MCTP1, MDK, MEAF6, MEF2C, MEST, MFAP2, MFAP4, MFGE8, MGP, MGST1, MMP11, MMP14, MMP2, MMP23B, MMRN2, MRC2, MSN, MT-CO2, MT1E, MT1X, MT2A, MXRA5, MXRA8, MYADM, MYCL, MYCT1, MYH11, MYL12B, MYL9, MYLIP, MYLK, MYO1B, MZT2A, MZT2B, NBEAL1, NBL1, NCOA7, NDRG1, NDUFS5, NFIC, NFKBIA, NHERF2, NID1, NNMT, NOTCH3, NPDC1, NQO1, NR2F2, NR4A1, NR4A2, NREP, NTM, NUAK1, NUDT4, NUPR1, NUSAP1, OAT, OAZ2, OCIAD2, OLFML2A, OLFML2B, OLFML3, ORMDL2, P4HA2, PABPC1, PALLD, PALMD, PAM, PARVA, PARVB, PAWR, PCDH17, PCLAF, PCNA, PCOLCE, PCSK7, PDGFA, PDGFRA, PDGFRB, PDLIM1, PDLIM2, PDLIM3, PDLIM4, PDLIM7, PDPN, PDXK, PEBP1, PERP, PFN2, PGF, PGRMC2, PHACTR4, PHGDH, PHLDA1, PHLDA2, PIM1, PKIG, PLAAT3, PLAC9, PLAT, PLAU, PLN, PLP2, PLPP2, PLPP3, PLPP4, PLTP, PLVAP, PLXDC1, PNP, PNRC1, PODN, PODXL, PON2, POSTN, PPARG, PPIC, PPP1R14A, PRCP, PRDM1, PRDX2, PRDX6, PRELP, PRNP, PRRX1, PRSS22, PSCA, PTEN, PTGDS, PTGES, PTGIR, PTK2, PTK7, PTMS, PTP4A3, PTPRB, PTPRE, QPCT, RAB11A, RAB13, RAB25, RAB31, RACK1, RALBP1, RAMP2, RAMP3, RAN, RARRES2, RASA4, RASD1, RASIP1, RBM8A, RBP1, RCAN1, RCAN2, RCN1, RCN3, RGCC, RGS16, RGS3, RGS5, RHOC, RHOD, RHOF, RHOJ, RIN2, RNASE1, RND1, RND3, RPA3, RPL17, RPL26, RPL32, RPL34, RPS23, RPS27L, RPS28, RPS4Y1, RRBP1, RSU1, RTN3, S100A10, S100A11, S100A14, S100A16, S100A2, S100A4, S100A6, S100P, SAT1, SCCPDH, SDC2, SDC4, SDCBP, SELE, SELENOM, SELP, SERINC2, SERPINE1, SERPINE2, SERPINF1, SERPING1, SERPINH1, SERPINI1, SFN, SFRP2, SFRP4, SGIP1, SGK1, SH3BGRL, SH3BGRL3, SIK1, SIVA1, SKIL, SLBP, SLC16A3, SLC44A1, SLCO2A1, SMIM22, SMOC2, SMS, SNAI2, SNCG, SNRPB, SNRPE, SNRPF, SNRPG, SNTB2, SOCS3, SOD2, SOD3, SOX17, SOX18, SOX4, SPARC, SPARCL1, SPHK1, SPINK1, SPINT1, SPINT2, SPON2, SPRY1, SPTBN1, SPTSSB, SRCAP, SRGN, STC1, STING1, STMN1, STOM, SULF1, SULT1E1, SVIP, SYNPO, SYT8, TAC3, TACSTD2, TAGLN, TAX1BP3, TCEA3, TCF4, TDO2, TES, TFPI, TGFB1I1, TGFBI, TGFBR2, THBD, THBS1, THBS2, THY1, TIE1, TIMP1, TIMP2, TIMP3, TINAGL1, TM4SF1, TM4SF18, TMBIM6, TMED2, TMEM106C, TMEM119, TMEM147, TMEM176A, TMEM176B, TMEM204, TMEM45A, TMEM45B, TMEM47, TMEM88, TNFAIP2, TNFAIP3, TNFAIP6, TNFRSF12A, TNFRSF21, TNFSF10, TOB1, TPD52, TPI1, TPM1, TPM2, TPM3, TPM4, TPPP3, TPT1, TRAF4, TRAM1, TSC22D1, TSC22D3, TSHZ2, TSPAN13, TSPAN4, TSPAN7, TSTD1, TUBA1A, TUBB4B, TXNIP, TYMP, UACA, UBE2C, UBL3, UCP2, UPK1A, UPK1B, UPK2, UPK3A, UPK3B, VAMP5, VAMP8, VCAM1, VCAN, VGLL1, VIM, VWA1, VWF, WARS1, WFDC1, WNT2, WNT5A, WWTR1, ZDHHC12, ZEB2, ZFP36, ZFP36L1, ZNF385D

Column: 13287_2023_3239_MOESM14_ESM.xlsx-marker_of_state1-Gene
Caption: cells, and endothelial cells (Fig. 1C and Additional file 1: Figure S1C, Additional file **14**)  Additional file 14: Table S3. Biomarkers of different cell types, clusters, and states
Genes (431): A2M, ACSL5, ACTA2, ACTG2, ACTN1, ADAM12, ADAMTS1, ADIRF, ADM, AEBP1, AGPAT2, AKR1C3, ANGPTL2, ANTXR1, ANXA2, ANXA5, ANXA6, APOBEC3B, APOD, AQP3, ARF6, ARL6IP1, ARL6IP6, ASPN, ATP5PF, AXL, BAG1, BGN, BHLHE40, BICDL2, C11orf96, C19orf33, C1R, C1S, C1orf122, C3, CACYBP, CALD1, CAPG, CAPS, CAPZB, CAV2, CAVIN1, CAVIN3, CCL11, CCL15, CCL2, CCN2, CCND1, CD248, CD44, CD55, CD9, CD99, CDH11, CDKN2A, CEBPB, CFD, CHI3L1, CHMP2B, CHMP4B, CHN1, CITED2, CITED4, CKS2, CLDN3, CLDN4, CLDN7, CLEC11A, CLIC3, CLU, CNN2, COL10A1, COL11A1, COL12A1, COL18A1, COL1A1, COL1A2, COL3A1, COL4A1, COL4A2, COL5A1, COL5A2, COL6A1, COL6A2, COL6A3, COL8A1, COMP, COX6B1, COX7A1, COXFA4L2, CRCT1, CRISPLD2, CRYAB, CSRP1, CST6, CSTB, CTHRC1, CTSB, CTSH, CTSK, CXADR, CXCL14, CXCL2, CYB5A, CYB5R3, CYBA, CYGB, CYRIB, DBI, DCN, DEK, DERL3, DKK1, DKK3, DMKN, DPT, DUSP23, ECM1, EDN1, EEF2, EGR1, EHD2, EIF1AX, EIF4G2, ELF3, EMILIN1, EMP3, EPCAM, FAP, FBLN2, FGF7, FHL2, FIBIN, FILIP1L, FKBP10, FLNA, FN1, FRZB, FSTL1, FXYD3, GABARAP, GALNT1, GAS6, GATA3, GDPD3, GEM, GGCT, GJB2, GNG5, GPNMB, GPRC5A, GPX1, GREM1, GSN, GUCA2A, GYPC, H1-2, H2AJ, H2AZ2, H2BC12, H3-3A, H4C3, HEBP2, HIGD1B, HLA-A, HLA-B, HLA-DRA, HMGA1, HMGB2, HMGB3, HMGN1, HMOX1, HNRNPF, HOPX, HPGD, HSP90AA1, HSPA1A, HSPA1B, HSPB1, HSPB8, HSPD1, HSPE1, HTRA1, HTRA3, ID1, ID4, IDH1, IER3, IFITM1, IFITM2, IFITM3, IGF2, IGFBP3, IGFBP4, IGFBP5, IGFBP6, IGFBP7, IL32, ILK, INHBA, ISLR, ITGA1, ITM2B, JPT1, KLF5, KRT14, KRT17, KRT18, KRT19, KRT20, KRT7, KRT8, KTN1, LAMA4, LGALS1, LGALS3, LGALS3BP, LHFPL6, LOXL1, LOXL2, LPP, LRP1, LSM3, LSR, LTBP4, LUM, LY6E, LYPD3, MAGEA3, MAL, MAL2, MAP1B, MAP1LC3A, MARCKS, MCAM, MDK, MEAF6, MEF2C, MFAP2, MFAP4, MFGE8, MGP, MGST1, MMP11, MMP14, MMP2, MMP23B, MRC2, MT1X, MT2A, MXRA5, MXRA8, MYADM, MYCL, MYH11, MYH9, MYL12B, MYL9, MYLK, MZT2A, MZT2B, NBEAL1, NBL1, NDUFS5, NNMT, NOTCH3, NREP, NTM, NUPR1, NUSAP1, OAT, OCIAD2, OLFML2B, OLFML3, ORMDL2, PABPC1, PALLD, PCLAF, PCNA, PCOLCE, PCSK7, PDGFA, PDGFRB, PDLIM2, PDLIM3, PDLIM7, PDPN, PDXK, PERP, PGRMC2, PHACTR4, PHGDH, PIM1, PKIG, PLAAT3, PLAC9, PLAT, PLAU, PLPP2, PLTP, PLXDC1, PNRC1, PON2, POSTN, PPARG, PPIC, PPP1R14A, PRDX2, PRDX6, PRRX1, PRSS22, PSCA, PTEN, PTGDS, PTK7, PTMS, QPCT, RAB11A, RAB25, RAB31, RALBP1, RARRES2, RBP1, RCN3, RGS16, RGS5, RHOF, RIN2, RPA3, RPL32, RPS27L, RPS4Y1, RTN3, S100A10, S100A11, S100A14, S100A2, S100A4, S100A6, S100P, SCCPDH, SDC2, SDC4, SELENOM, SERINC2, SERPINF1, SERPING1, SERPINH1, SFN, SFRP2, SFRP4, SH3BGRL, SKIL, SLC44A1, SMIM22, SNAI2, SNCG, SNRPB, SNRPE, SNRPF, SNRPG, SOCS3, SOD2, SOD3, SPARC, SPARCL1, SPHK1, SPINK1, SPINT1, SPINT2, SPON2, SPTSSB, SRCAP, STMN1, STOM, SULF1, SVIP, SYT8, TAC3, TACSTD2, TAGLN, TAX1BP3, TCEA3, TCF4, TFPI, TGFB1I1, TGFBI, THBS1, THBS2, THY1, TIMP1, TIMP2, TIMP3, TMBIM6, TMEM147, TMEM176A, TMEM176B, TMEM45A, TMEM45B, TNFAIP2, TNFAIP6, TOB1, TPD52, TPM2, TPM3, TPM4, TPPP3, TRAM1, TSC22D3, TSPAN4, TSTD1, TUBA1A, TUBB4B, TYMP, UBE2C, UCP2, UPK1A, UPK1B, UPK2, UPK3A, UPK3B, VAMP8, VCAN, VGLL1, VIM, WFDC1, WNT2, ZDHHC12, ZFP36, ZFP36L1

Column: 13287_2023_3239_MOESM14_ESM.xlsx-marker_of_state2-Gene
Caption: cells, and endothelial cells (Fig. 1C and Additional file 1: Figure S1C, Additional file **14**)  Additional file 14: Table S3. Biomarkers of different cell types, clusters, and states
Genes (314): A2M, ABL2, ACAA2, ACKR1, ACVRL1, ADAMTS1, ADAMTS9, ADCY4, ADGRL4, ADIRF, ADM, AGPAT2, ALDOA, ANGPT2, ANKRD28, APLNR, APOBEC3B, ARF6, ARL4A, ARRDC3, ATP5PF, BAG1, BHLHE40, BICDL2, BIRC3, BST2, C12orf75, C19orf33, C1orf122, C1orf54, C2CD4B, CACYBP, CALCRL, CALM2, CAPG, CAV1, CAV2, CAVIN1, CAVIN3, CCDC80, CCDC85B, CCL14, CCL2, CCND1, CD164, CD200, CD320, CD34, CD59, CD74, CD9, CD93, CDKN2A, CHMP4B, CITED2, CITED4, CKS2, CLDN3, CLDN4, CLDN5, CLDN7, CLEC14A, CLEC2B, CLIC3, CLU, CNN3, COL15A1, COL4A1, COL4A2, CRCT1, CRIP2, CST6, CTNNB1, CXCL12, CXCL2, CXCL8, CYP1B1, CYYR1, DBI, DDAH2, DEK, DIO2, DIPK2B, DKK1, DUSP2, DUSP6, ECSCR, EGFL7, EIF4G2, ELF3, ELK3, EMCN, EMP1, ENG, ENTPD1, EPCAM, ESAM, ESM1, ETS1, ETS2, FABP4, FAM167B, FAM43A, FBLN1, FHL2, FKBP1A, FN1, FSCN1, FTH1, FXYD5, GAPDH, GASK1B, GATA3, GDPD3, GIMAP4, GIMAP7, GMFG, GNAI2, GNG11, GPX1, GSTM3, GUCA2A, H2AJ, H4C3, HEG1, HLA-A, HLA-B, HLA-DMA, HLA-DPA1, HLA-DPB1, HLA-DQA1, HLA-DQB1, HLA-DRA, HLA-DRB1, HLA-E, HMGB2, HMGN1, HMOX1, HNRNPF, HSP90AA1, HSPA1A, HSPB8, HSPG2, HYAL2, ICAM1, ICAM2, IDH1, IER3, IFI16, IFI27, IFITM1, IFITM2, IFITM3, IGF2, IGFBP3, IGFBP4, IGFBP5, IGFBP7, IL3RA, IL6ST, INSR, ITGA6, ITM2A, ITM2B, JPT1, KDELR2, KLF2, KRT14, KRT18, KRT19, KRT20, KRT7, KRT8, LDB2, LGALS1, LGALS3, LPAR6, LSM3, LY6E, LY96, LYPD3, MAGEA3, MAL, MAL2, MCTP1, MDK, MEAF6, MEF2C, MEST, MGP, MGST1, MMP1, MMRN2, MSN, MT1X, MYCT1, MZT2A, NCOA7, NDRG1, NDUFS5, NFKBIA, NHERF2, NNMT, NPDC1, PAWR, PCDH17, PCLAF, PCNA, PDLIM1, PDXK, PEBP1, PERP, PGRMC2, PHACTR4, PHGDH, PLAAT3, PLOD2, PLPP3, PLVAP, PODXL, PPARG, PRCP, PRDX6, PRSS22, PSCA, PTMS, RACK1, RAMP2, RAMP3, RCAN1, RCN1, RGCC, RGS16, RHOF, RNASE1, RND1, RPL26, RPL32, RPL34, RPL36, RPS23, RPS24, RPS28, RPS4Y1, RPSA2, RTN3, S100A14, S100A4, S100P, SAT1, SDCBP, SELE, SELP, SERPINE1, SH3BGRL3, SLC44A1, SLCO2A1, SMIM22, SNCG, SNRPE, SOCS3, SOD2, SOD3, SOX18, SOX4, SPARCL1, SPINK1, SPINT1, SPINT2, SPTSSB, SRGN, STC1, STING1, STOM, TAC3, TCEA3, TCF4, TGFBR2, THBD, TM4SF1, TM4SF18, TMED2, TMEM106C, TMEM147, TNFAIP3, TNFRSF12A, TNFSF10, TPD52, TPI1, TPM1, TPT1, TRAM1, TSC22D1, TSHZ2, TSPAN7, TSTD1, TUBA1B, UBE2C, UCP2, UPK1A, UPK1B, UPK2, UPK3B, VAMP5, VAMP8, VCAM1, VGLL1, VIM, VWA1, VWF, WWTR1, ZDHHC12, ZFP36, ZNF385D

Column: 13287_2023_3239_MOESM14_ESM.xlsx-marker_of_state3-Gene
Caption: cells, and endothelial cells (Fig. 1C and Additional file 1: Figure S1C, Additional file **14**)  Additional file 14: Table S3. Biomarkers of different cell types, clusters, and states
Genes (428): A2M, ACAA2, ACKR1, ACP1, ACTA2, ACTG2, ACTN1, ADAMTS1, ADGRL4, ADIRF, ADM, AEBP1, AGPAT2, ALDOA, ANGPT2, ANTXR1, ANXA2, ANXA5, ANXA6, APOBEC3B, APOD, ARF6, ARL6IP1, ARL6IP6, ASPN, ATP5PF, AXL, BAG1, BGN, BHLHE40, BICDL2, BST2, C11orf96, C19orf33, C1R, C1S, C1orf122, C1orf54, CACYBP, CALD1, CAPG, CAPS, CAPZB, CAV2, CAVIN1, CAVIN3, CCL11, CCL15, CCL2, CCND1, CD55, CD59, CD74, CD9, CD93, CD99, CDKN2A, CFD, CFH, CHI3L1, CHMP2B, CHMP4B, CITED2, CITED4, CKS2, CLDN3, CLDN4, CLDN5, CLDN7, CLEC11A, CLEC14A, CLEC2B, CLIC3, CLU, CNN2, COL10A1, COL15A1, COL18A1, COL1A1, COL1A2, COL3A1, COL4A1, COL4A2, COL5A1, COL5A2, COL6A1, COL6A2, COL6A3, COL8A1, COX6A1, COX6B1, COX7A1, COX7A2, COXFA4L2, CRCT1, CRISPLD2, CRYAB, CST3, CST6, CSTB, CTHRC1, CTNNB1, CTSB, CTSK, CXADR, CXCL12, CXCL14, CXCL2, CYB5A, CYBA, CYGB, CYP1B1, CYRIB, DBI, DCN, DDAH2, DEK, DKK1, DMKN, DPT, DYNC2I2, ECSCR, EEF2, EGR1, EIF1AX, EIF4G2, ELF3, EMCN, EMILIN1, EMP1, EMP3, ENG, ENTPD1, EPCAM, ERH, ESAM, FAM167B, FAP, FDFT1, FHL2, FILIP1L, FLNA, FRZB, FSTL1, FXYD5, GABARAP, GAPDH, GAS6, GATA3, GDPD3, GEM, GGCT, GMFG, GNG11, GNL2, GPRC5A, GPX1, GSN, GSTM3, GUCA2A, H1-2, H2AJ, H2AZ2, H2BC12, H4C3, HEBP2, HLA-A, HLA-B, HLA-DPA1, HLA-DPB1, HLA-DRA, HLA-DRB1, HLA-E, HMGA1, HMGB2, HMGB3, HMGN1, HMOX1, HNRNPF, HSP90AA1, HSPA1A, HSPB1, HSPB8, HSPD1, HSPE1, HSPG2, HTRA1, HTRA3, HYAL2, ICAM1, ID1, ID2, IDH1, IER3, IFI16, IFI27, IFITM1, IFITM2, IFITM3, IGF2, IGFBP2, IGFBP3, IGFBP4, IGFBP5, IGFBP6, IGFBP7, IL32, IL6, INHBA, ISLR, ITGA1, ITM2B, JPT1, KLF2, KRT14, KRT18, KRT19, KRT20, KRT7, KRT8, KTN1, LAMA4, LGALS3, LGALS3BP, LHFPL6, LOXL1, LOXL2, LPCAT1, LSM3, LSR, LUM, LY6E, LYPD3, MAGEA3, MAL, MAL2, MAP1B, MARCKS, MCAM, MDK, MEAF6, MEF2C, MFAP2, MFAP4, MFGE8, MGP, MGST1, MMP11, MMP14, MMP2, MSN, MT1X, MT2A, MXRA8, MYADM, MYCL, MYL9, MYLK, MZT2A, MZT2B, NBEAL1, NBL1, NCOA7, NDUFS5, NHERF2, NNMT, NPDC1, NREP, NUPR1, NUSAP1, OCIAD2, PABPC1, PALLD, PCLAF, PCNA, PCOLCE, PCSK7, PDGFRB, PDLIM3, PDLIM7, PDPN, PDXK, PEBP1, PERP, PGRMC2, PHACTR4, PHGDH, PIM1, PKIG, PLAAT3, PLAT, PLAU, PLPP2, PLVAP, PLXDC1, POSTN, PPARG, PPIC, PPP1R14A, PRCP, PRDX2, PRDX6, PRSS22, PSCA, PTGDS, PTMS, QPCT, RAB25, RACK1, RALBP1, RAMP2, RAMP3, RARRES2, RCAN1, RCN3, RGCC, RGS16, RGS5, RHOF, RNASE1, RND1, RPA3, RPL10, RPL17, RPL32, RPL34, RPL36, RPS23, RPS28, RPS4Y1, RPSA2, RTN3, S100A10, S100A14, S100A2, S100A6, S100P, SAT1, SCCPDH, SDC2, SELE, SELENOM, SERINC2, SERPINF1, SERPING1, SERPINH1, SFRP2, SFRP4, SH3BGRL, SH3BGRL3, SLBP, SLC44A1, SMIM22, SMS, SNAI2, SNCG, SNRPE, SNRPF, SNRPG, SOCS3, SOD2, SOX4, SPARC, SPARCL1, SPINK1, SPINT1, SPINT2, SPON2, SPRY1, SPTSSB, SRCAP, SRGN, STMN1, STOM, SULF1, SULT1E1, TAC3, TACSTD2, TAGLN, TAX1BP3, TCEA3, TCF4, TFPI, TGFB1I1, TGFBI, THBS1, THBS2, THY1, TIMP1, TIMP2, TIMP3, TM4SF1, TMEM106C, TMEM147, TMEM176A, TMEM176B, TMEM45B, TNFAIP6, TNFRSF12A, TOB1, TPD52, TPM1, TPM2, TPM4, TPPP3, TPT1, TRAM1, TSPAN4, TSTD1, TUBB4B, TYMP, UBE2C, UCP2, UPK1A, UPK1B, UPK2, UPK3A, UPK3B, VAMP5, VAMP8, VCAM1, VCAN, VGLL1, VIM, VWF, ZDHHC12, ZFP36, ZFP36L1

Column: 13287_2023_Article_3239.nxml--Gene_symbol
Caption: higher TP53 and lower KDM6A and FGFR3 mutation rates (Fig. 4H and I, Table **1**)  Association of the TS score with somatic variantsTP53TTNKMT2DMUC16ARID1AKDM6APIK3CASYNE1RB1KMT2CHMCN1FGFR3RYR2MACF1EP300FLGFAT4STAG2ATMOBSCN
Genes (20): ARID1A, ATM, EP300, FAT4, FGFR3, FLG, HMCN1, KDM6A, KMT2C, KMT2D, MACF1, MUC16, OBSCN, PIK3CA, RB1, RYR2, STAG2, SYNE1, TP53, TTN
